Gene lists read by software from the paper's tables and supplementary files (Rummagene). Names were converted to human gene symbols, whatever the organism studied; row order is not kept.

Genes (2318): AASDHPPT AATF ABCA2 ABCA3 ABCA5 ABCA9 ABCB7 ABCC8 ABCD2 ABCD3 ABCG2 ABHD10 ABHD3 ABI1 ABR ABRAXAS1 ABTB2 ACACA ACAT2 ACBD3 ACBD7 ACOT13 ACSL6 ACSS3 ACTA2 ACTG2 ACTL6A ACTN2 ACTR3 ACTR6 ADAM11 ADAM12 ADAMTS10 ADAMTS12 ADAMTSL3 ADCY1 ADCY2 ADCY4 ADCY8 ADD2 ADGRA2 ADGRF4 ADGRG4 ADGRG7 ADGRL3 ADH5 ADO ADRA2A AFAP1L2 AFF2 AFG2A AGAP2 AGGF1 AGK AGL AGPS AHCYL2 AHDC1 AHNAK AHNAK2 AHR AIFM3 AIMP1 AIP AJAP1 AK5 AKAP12 AKAP7 AKR1A1 ALAS1 ALCAM ALDH1A2 ALDH1A3 ALG10 ALG3 ALKBH7 AMACR AMER2 AMN1 AMZ2 ANGPTL1 ANK2 ANK3 ANKEF1 ANKH ANKRD11 ANKRD13B ANKRD13C ANKRD45 ANKRD46 ANKRD6 ANKS1A ANO5 ANOS1 ANP32E ANPEP ANTXR2 ANXA3 ANXA5 ANXA6 AP1G1 AP3D1 AP3M1 AP3M2 AP5M1 APC2 APEX1 APLF APOD APPBP2 AQR ARAP2 ARB2A ARFGAP3 ARFGEF3 ARG2 ARHGAP1 ARHGAP11A ARHGAP17 ARHGAP29 ARHGAP5 ARHGEF11 ARHGEF15 ARHGEF3 ARHGEF7 ARID1A ARID1B ARID4A ARK2C ARL10 ARL13B ARL3 ARL5B ARL6IP5 ARL8B ARMC1 ARMCX1 ARRB1 ARRDC3 ARSK ARV1 ASAH1 ASB13 ASB8 ASCC1 ASCC3 ASF1B ASIC1 ASIC2 ASIC5 ASPM ASPN ASTN2 ASZ1 ATAD2 ATCAY ATE1 ATL2 ATN1 ATP13A5 ATP1A2 ATP1B1 ATP2A2 ATP2B2 ATP5F1A ATP5F1B ATP5F1C ATP6V0D2 ATP6V0E1 ATP6V1A ATP6V1C1 ATP6V1D ATRN ATRNL1 AURKB AXL AZI2 AZIN1 B3GALT2 B4GALNT2 BACE1 BACE2 BACH1 BAG4 BAHCC1 BANK1 BARD1 BATF2 BAZ1A BAZ2A BBOF1 BBS1 BBS10 BBS2 BBS4 BBS7 BBS9 BBX BCAT1 BCKDHB BCL11A BCL11B BCL2L11 BCL9L BCLAF1 BCORL1 BEGAIN BEND4 BEND7 BEX3 BFAR BGN BICD2 BICRA BIRC5 BLM BLOC1S6 BLTP3B BMAL2 BMP4 BMP5 BMP6 BMP7 BNC2 BPNT2 BRCA1 BRD2 BRD4 BRINP2 BRIP1 BRPF1 BRWD3 BSN BSPRY BTBD1 BTBD3 BTF3 BTF3L4 BTG3 BUB1 BUB1B BUB3 BZW1 BZW2 C11orf24 C11orf71 C11orf87 C16orf89 C1S C1orf115 C1orf87 C2CD3 C2orf69 C3 C4orf33 C5orf22 C5orf24 C7 CA1 CABIN1 CACNA1B CACNA1D CACNA1G CACNA1H CACNA1I CACNA2D1 CACNA2D2 CACNG2 CACNG4 CACNG7 CADM1 CALCOCO1 CALCR CALCRL CALHM5 CALN1 CALY CAMK2D CAMTA2 CAND1 CAPN7 CAPRIN1 CAPZA1 CAPZA2 CARD10 CASD1 CASKIN1 CASP3 CASP8AP2 CATSPERE CAV1 CAVIN2 CBLB CBLL1 CBLN2 CC2D1A CCBE1 CCDC120 CCDC149 CCDC18 CCDC186 CCDC50 CCDC80 CCDC91 CCDC92 CCL2 CCNA2 CCNB1 CCNB2 CCNE2 CCNG1 CCNT1 CCNT2 CCSER1 CCT2 CCT4 CD14 CD248 CD34 CD40 CD40LG CD46 CD63 CD96 CDADC1 CDC14A CDC20 CDC40 CDC42BPB CDC42EP4 CDC6 CDC73 CDCA2 CDCA5 CDCA7 CDCA7L CDCA8 CDH11 CDH12 CDH18 CDH2 CDH20 CDH4 CDH5 CDH6 CDH7 CDH8 CDIN1 CDK2 CDK8 CDKAL1 CDKN2AIP CDKN3 CELSR1 CELSR2 CEMIP CENPA CENPE CENPF CENPI CENPK CENPU CEP120 CEP15 CEP170B CEP192 CEP55 CEP97 CETN3 CFAP263 CFH CFL1 CFTR CGGBP1 CHD5 CHD6 CHEK1 CHERP CHGB CHI3L2 CHMP2B CHMP6 CHN2 CHRDL1 CHRM3 CHRNA5 CHRNB3 CHST9 CHURC1 CIART CIBAR2 CIC CIDEB CIZ1 CKAP2L CLCA1 CLCA2 CLCA4 CLCN4 CLCN6 CLDN11 CLHC1 CLIC4 CLINT1 CLN5 CLPB CLSTN1 CLSTN2 CLTCL1 CMBL CMIP CMPK1 CMSS1 CNIH2 CNKSR1 CNN1 CNOT3 CNOT7 CNOT8 CNR1 CNTLN CNTN4 CNTN5 CNTN6 COG5 COL18A1 COL1A1 COL1A2 COL25A1 COL3A1 COL5A1 COL6A2 COL6A3 COLEC12 COMMD1 COMMD10 COMMD2 COPB1 COPS2 COPS4 COPZ1 COX16 COX6B1 COX6C COX7A2L CPAMD8 CPD CPED1 CPNE3 CPNE5 CPPED1 CPSF2 CPSF3 CPSF7 CPVL CRABP1 CRABP2 CRAMP1 CRB1 CREB1 CREB3L1 CREB3L2 CREB5 CREBBP CREBRF CREG1 CRHR1 CRIM1 CRIP2 CRNKL1 CRTC1 CRTC3 CRY1 CRYL1 CSDC2 CSE1L CSF1 CSMD1 CSMD2 CSN1S1 CSN3 CSNK1G3 CSPG5 CSRNP2 CSTF1 CSTF2T CTDSP1 CTDSPL2 CTHRC1 CTNNA2 CTSK CTTNBP2 CUL2 CUL3 CUL5 CUTA CWF19L2 CX3CR1 CXCL12 CXCL9 CXXC4 CYB5D1 CYB5R4 CYBRD1 CYFIP2 CYP17A1 CYP1B1 CYP2C18 CYREN CYSLTR1 CYYR1 DAB2 DAB2IP DACH1 DAGLA DAND5 DAO DCAF7 DCC DCK DCN DCP1A DCP2 DCPH1 DCTN2 DDI2 DDR2 DDX25 DDX3X DDX46 DDX55 DEDD DEGS2 DEPDC5 DESI2 DGKA DHH DHX32 DHX36 DHX57 DHX8 DIAPH1 DIAPH3 DIP2C DIRAS2 DIRAS3 DIS3 DISP2 DKK1 DKK2 DLG5 DLGAP2 DLGAP4 DLGAP5 DLX3 DMAC2 DNAH11 DNAH12 DNAH9 DNAI3 DNAJA2 DNAJB4 DNAJC10 DNAJC11 DNAJC18 DNTT DNTTIP2 DOCK3 DOCK4 DOCK5 DOCK9 DOK3 DOK6 DOT1L DPF3 DPH6 DPYSL5 DR1 DRAM2 DRAXIN DSEL DSG3 DSN1 DSP DTL DTNA DTX1 DYNC1I2 DYNC1LI1 DYRK1A E2F1 E2F7 E2F8 EAPP ECD ECHDC1 ECM2 ECSIT ECT2 EDNRA EEA1 EEPD1 EFEMP1 EFHD1 EFNA2 EGFLAM EGLN3 EHD2 EID1 EIF1AX EIF2A EIF2B2 EIF2S1 EIF3G EIF3H EIF3M EIF4E3 EIF4G1 EIF6 EIPR1 ELAVL3 ELK3 ELMOD2 ELOVL1 ELOVL2 EMCN EMID1 EMP1 EMP2 EMSY ENOX2 ENPP6 ENTPD7 EOMES EP300 EP400 EPB41L1 EPB41L3 EPC1 EPHA3 EPHA4 EPHA5 EPHA7 EPHB1 EPM2AIP1 EPRS1 EPS15L1 EPS8L2 ERBB2 ERCC8 ERGIC2 ERGIC3 ERO1A ESAM ETFRF1 ETHE1 ETNK1 ETS1 ETV5 ETV6 EVI2A EVL EXO1 EXOC5 EXTL2 EYA4 F13A1 F2R F3 F5 FABP2 FABP3 FABP6 FABP7 FADS3 FAM111B FAM117B FAM135A FAM171B FAM20A FAM222B FANCB FANCD2 FAP FARP1 FASN FASTKD1 FASTKD2 FAT1 FBLIM1 FBLN5 FBN1 FBXL19 FBXL3 FBXL5 FBXL7 FBXO27 FBXO5 FBXO8 FBXW8 FCAR FCGR2A FCN1 FEM1B FEM1C FERRY3 FEZF2 FGF9 FGFR2 FGL2 FH FICD FKBP10 FKBP11 FKBP4 FKBP7 FLI1 FLNC FLRT1 FLRT2 FLVCR2 FMOD FNBP1 FNTB FOXA2 FOXC1 FOXC2 FOXD1 FOXJ2 FOXM1 FOXN2 FOXP1 FRMD4A FRS2 FSHR FUBP1 FUCA2 FUNDC1 FUT5 FXYD2 FYB2 FYTTD1 FZD2 FZD4 FZD8 G2E3 GAB1 GAB2 GABBR2 GABPA GABRA1 GABRA2 GABRA4 GABRA5 GABRB1 GABRB2 GABRB3 GALC GALK2 GALNT1 GALNT10 GALNTL5 GBA2 GDA GDAP1L1 GDI2 GDPD4 GET3 GFM1 GFM2 GFPT1 GFPT2 GGA3 GGH GGT6 GIGYF1 GIN1 GINS1 GINS2 GINS3 GIT1 GJA1 GJA5 GJB6 GJC1 GJC3 GK2 GLCCI1 GLCE GLI3 GLP2R GLT1D1 GMDS GMFG GMNN GMPR2 GMPS GNA13 GNAI3 GNAL GNG3 GNG7 GNL2 GNPAT GNPDA1 GNPDA2 GOLGA1 GOLGA3 GOLGA5 GOLPH3L GOPC GPC3 GPC4 GPD1L GPD2 GPN1 GPR12 GPR156 GPR158 GPR162 GPR171 GPR176 GPR19 GPR22 GPR37 GPR75 GPRASP3 GPRIN1 GPX3 GPX7 GPX8 GRAMD2B GRAMD4 GRB10 GRB14 GREM2 GRIA4 GRIK4 GRIN1 GRIN2A GRIN2B GRIN3A GRM2 GRM7 GRP GRPEL2 GSDME GSKIP GSN GSTA3 GSTM2 GTF2H5 GTF3C3 GTPBP10 GTPBP8 GTSE1 GUCA1C GUCY1A1 GUCY2F GULP1 H1-1 H1-2 H1-3 H1-5 H2AC12 H2AC15 H2AC16 H2AC21 H2AC4 H2AX H2BC14 H2BC17 H2BC3 H2BC5 H3C10 H3C11 H3C12 H3C2 H3C3 H3C4 H3C7 H4C1 H4C13 H4C2 H4C9 HACE1 HCCS HCFC1 HCFC2 HCN4 HCRTR2 HDAC2 HDAC4 HDAC7 HDAC9 HDIP1 HDX HECTD4 HECW1 HELLS HERC2 HERC3 HEY1 HFM1 HID1 HIPK3 HIRA HIVEP3 HJURP HMGA2 HMGB2 HMGCLL1 HMGCR HMGCS1 HMOX2 HNMT HNRNPLL HOXB3 HOXC8 HPS3 HPS5 HS2ST1 HSD17B11 HSDL2 HSF2 HSPA13 HSPA4 HSPB1 HSPE1 HTN1 HTT HUWE1 ICE2 ID2 IDE IER3IP1 IFI44 IFIT5 IFITM1 IFNGR1 IFRD1 IFT20 IFT52 IFT74 IGBP1 IGDCC3 IGF2BP1 IGF2R IGFBP4 IGSF21 IGSF3 IKZF4 IL12RB2 IL18R1 IL1RAP IL1RAPL2 IL2 IL34 ILDR2 IMP4 INIP INPP5E INSIG1 INTS12 INTS6 INTS7 IPO11 IPO5 IPO7 IQCE IQGAP2 ISLR ITGA11 ITGA2 ITGA5 ITGA6 ITGA8 ITGAX ITGB3BP ITGB4 ITGB8 ITGBL1 ITIH2 ITIH5 ITPR1 ITPR2 ITSN2 IVD JADE3 JAK1 JAML KANK2 KANSL1L KBTBD3 KBTBD4 KBTBD6 KBTBD7 KCMF1 KCNB2 KCND2 KCNF1 KCNH8 KCNIP1 KCNJ10 KCNJ3 KCNK2 KCNK9 KCNN2 KCNQ2 KCNQ5 KCTD2 KDELR3 KDM2A KDM3A KDM5B KDM6A KDR KERA KIAA0513 KIAA0586 KIAA0753 KIF11 KIF13A KIF14 KIF15 KIF16B KIF18A KIF1A KIF1B KIF20A KIF20B KIF21B KIF23 KIF27 KIF2C KIF3C KIF4A KIF5B KIF5C KIFC2 KITLG KLC1 KLHDC1 KLHL14 KLHL32 KLHL4 KLHL5 KLHL7 KLHL9 KLKB1 KMO KMT2C KNL1 KNTC1 KPNA1 KPNA4 KPNA5 KRT222 KRT40 KRTAP21-2 KRTAP5-3 L2HGDH L3MBTL4 LACTB LAMA1 LAMA2 LAMC3 LANCL1 LAPTM4B LAPTM5 LARP1 LBH LCA5 LCLAT1 LCMT2 LCN12 LCORL LDAF1 LDHA LDLRAD4 LEKR1 LGALS1 LGALS3 LGALS3BP LGI1 LGI4 LGR4 LHFPL4 LHX2 LIFR LIN7A LIN9 LIPG LITAF LIX1L LMAN1 LMBRD1 LMCD1 LMTK2 LMTK3 LOXHD1 LOXL2 LPAR4 LPCAT1 LPIN1 LRATD1 LRATD2 LRCH2 LRFN3 LRFN5 LRIG3 LRP1 LRP10 LRP12 LRP8 LRPPRC LRRC1 LRRC17 LRRC49 LRRC4C LRRC74A LRRCC1 LRRIQ1 LRRN3 LRRTM4 LSS LTBP1 LTBP3 LTBR LUC7L2 LUM LY6H LYPD6 LYSMD3 LYVE1 LZTFL1 MACIR MAGEA12 MAGEC1 MAK MAN2B1 MAN2C1 MANEA MAP1A MAP3K12 MAP3K13 MAP3K5 MAP3K9 MAPDA MAPK4 MAPK6 MAPK8IP1 MAPK8IP3 MAPKAPK5 MAPT MARF1 MARK4 MAS1L MAST1 MAST2 MASTL MATN2 MATR3 MAVS MBLAC2 MBOAT1 MBOAT7 MC5R MCF2L MCF2L2 MCM10 MCM2 MCM3 MCM5 MCPH1 MCTS1 MCUB MDC1 MDFIC MDGA1 MDH1 MDK MDM2 MEAF6 MED13L MEGF10 MELK MEPE METAP1 METTL14 METTL6 METTL9 MFN1 MGAT3 MGAT5B MGST3 MIB1 MICALL1 MICU3 MID1 MIER1 MIER3 MINDY3 MINK1 MIOS MIPOL1 MKI67 MLLT1 MLXIP MMGT1 MMP2 MMUT MN1 MNAT1 MNT MOCS2 MOGAT1 MORN2 MOSPD1 MOXD1 MPHOSPH9 MPP7 MPRIP MPZL2 MRC2 MRI1 MRPL19 MRPL30 MRPL40 MRPL42 MRPL44 MRPL45 MRPL46 MRPL50 MRPS14 MRPS21 MRPS24 MRPS30 MSH4 MTDH MTG2 MTMR10 MTMR6 MTNR1A MTREX MTSS2 MUC7 MVB12B MX2 MXRA5 MYBL2 MYCBP2 MYCL MYD88 MYEF2 MYG1 MYL9 MYLIP MYNN MYO10 MYO18A MYO1A MYO3A MYO3B MYO5B MYO6 MYO9B MYOF MYT1 N4BP1 N4BP2L1 N4BP2L2 NAB1 NALCN NALF2 NAPG NARS1 NAV1 NAV2 NAV3 NBAS NBR1 NCALD NCAM1 NCAPG NCAPH NCBP1 NCDN NCKAP1 NCOA4 NCOA6 NCOR1 NCOR2 NDC1 NDC80 NDST1 NDST2 NDST4 NDUFA1 NDUFA8 NDUFAB1 NDUFAF5 NDUFB5 NDUFS3 NEB NEBL NECAB1 NECAP1 NEDD1 NEFL NEFM NEIL3 NEK2 NEK9 NEO1 NETO1 NEU1 NEUROD4 NEUROG1 NFASC NFATC3 NFE2L1 NFIA NFIB NFYA NHEJ1 NHERF1 NHLH1 NHLH2 NID1 NID2 NIF3L1 NINL NIPAL3 NIPSNAP3A NISCH NKAIN2 NKD1 NLGN2 NLGN4X NLRP1 NMD3 NME5 NMNAT3 NNT NOC3L NOTCH1 NOTCH2 NOVA1 NPAS2 NPFFR2 NPM3 NPR3 NPTXR NQO1 NR1D1 NR2E1 NR2F1 NR3C1 NR4A2 NRAS NRCAM NRM NRN1 NRP1 NSMCE2 NT5C2 NT5DC1 NT5DC3 NUDCD1 NUDT12 NUF2 NUP214 NUP88 NUP93 NUPR1 NUSAP1 NXF1 NXPH4 OAT OBI1 ODC1 ODF2L OGN OIP5 OLFML1 OLFML2A OLFML2B OLFML3 OMD OPA1 OPCML OPRK1 OPRM1 OPTN OR1F1 OR1L8 OR2D3 OR2Z1 OR4A16 OR52M1 OR52N1 OR7A5 OR8B12 OSBPL10 OSBPL11 OSBPL1A OSBPL8 OSER1 OSGIN1 OSMR OSR1 OSTM1 OTUD6B OXSM P2RX5 P2RY12 P2RY13 PACS1 PAFAH1B2 PAFAH1B3 PAK1 PAK2 PAK5 PALLD PALM2AKAP2 PALS1 PAM PAMR1 PAPOLA PAPOLG PAPSS1 PAPSS2 PAQR8 PARVA PARVB PAX2 PAX6 PAXX PBK PBX4 PCBD1 PCCB PCDH10 PCDHB13 PCNT PCOLCE PCSK5 PCSK6 PDCD4 PDCL PDCL2 PDE10A PDE1A PDE3A PDE5A PDGFC PDGFD PDK1 PDPN PDPR PDZD2 PEA15 PEG3 PELI2 PEX12 PEX5L PF4 PGAP2 PGAP3 PGBD5 PGGHG PGM5 PHB2 PHF12 PHF2 PHF20 PHF6 PHGDH PHLDB1 PHYHD1 PHYHIPL PIANP PIAS3 PIBF1 PIGK PIGN PIGZ PIK3C2B PIK3R2 PIK3R3 PIP PIP4K2B PIP5K1C PITPNM2 PITPNM3 PIWIL1 PJA2 PKD1 PKMYT1 PKP4 PLA2G4D PLA2R1 PLAA PLAAT1 PLCD3 PLCL2 PLEKHA1 PLEKHA4 PLEKHA6 PLEKHA7 PLEKHB2 PLEKHG2 PLEKHG5 PLIN2 PLK1 PLK4 PLPP3 PLPPR2 PLRG1 PLXDC2 PLXNA1 PLXNA3 PLXNA4 PLXNC1 PMPCB PNPLA3 PNPLA8 POGLUT3 POGZ POLA2 POLB POLE2 POLK POLR1A POLR1D POLR2B POLR2C POLR2K POLR3E POLR3F POLR3H POMT2 PORCN POT1 POTEE POU3F2 PPARD PPAT PPFIBP1 PPFIBP2 PPHLN1 PPIL3 PPIL4 PPM1A PPM1D PPM1E PPM1J PPM1L PPME1 PPP1CB PPP1CC PPP1R12A PPP1R13B PPP1R14C PPP2CA PPP2R2A PPP2R2C PPP2R3C PPP2R5B PPP4R3B PPP6C PPRC1 PRC1 PRDM8 PRDX3 PRICKLE1 PRIM2 PRKAA1 PRKACA PRKACB PRKAG1 PRKCE PRND PROCR PROM1 PRORP PROSER3 PRP4K PRPF38B PRPF39 PRPF40A PRPS1 PRPS2 PRRC1 PRRX1 PRSS12 PRUNE1 PSAT1 PSD PSG6 PSMA1 PSMA4 PSMB5 PSMD14 PTBP2 PTCHD1 PTCHD4 PTDSS1 PTEN PTGDR PTGDS PTGFRN PTK2B PTN PTPN2 PTPN23 PTPRE PTPRK PTPRT PTS PTTG1 PTX3 PUS3 PWP1 PYROXD1 PZP QDPR QTMAN RAB10 RAB11FIP2 RAB11FIP4 RAB27B RAB30 RAB33B RAB3C RAB3GAP2 RAB40B RAB4A RAB6B RAB9A RACGAP1 RAD51 RAD51AP1 RAD54B RAI1 RAI14 RALGPS2 RANBP3L RAP1A RAPGEF2 RAPGEFL1 RAPH1 RARB RASGEF1B RASGEF1C RASGRP1 RASSF2 RASSF6 RB1 RB1CC1 RBBP5 RBBP6 RBBP8 RBBP9 RBM11 RBM24 RBM26 RBM4 RBMS3 RBP1 RBPJ RCAN2 RCAN3 RCHY1 RCN2 RDH10 RECQL REEP6 RELCH RERE REST REXO1 RFFL RFTN2 RGP1 RGS2 RHBDL3 RHCG RHOBTB1 RHOBTB2 RHOBTB3 RHOD RHOJ RHOT1 RIMBP2 RIMS1 RIMS4 RIN3 RINT1 RIOK2 RIOX2 RIPOR1 RIPOR2 RIT1 RIT2 RLF RLIG1 RLIM RMI1 RNASE1 RNF125 RNF13 RNF138 RNF152 RNF168 RNF175 RNF217 RNF38 RNF4 RNF41 RNF44 RNFT2 RNGTT RO60 ROCK1 ROCK2 RORB ROS1 RPH3A RPL18 RPL30 RPN1 RPP30 RPRD1A RPRM RPS24 RPS6KA6 RRM2 RSBN1 RSF1 RSL1D1 RSPH9 RSPO3 RSU1 RTKN2 RUFY2 RUFY3 RUNX1T1 RWDD1 RXRA RYR1 RYR2 S1PR1 SACK1D SALL1 SAMD4A SAMHD1 SAMTOR SAT2 SATB1 SCAF1 SCAI SCAMP1 SCAMP5 SCD SCG2 SCLT1 SCML1 SCN2A SCN9A SCP2 SCRN3 SCUBE3 SCYL2 SDC2 SDC3 SDHAF3 SDK2 SEC22A SEC24D SEC61A2 SEMA3E SEMA4A SEMA4G SEMA6C SENP1 SENP8 SERAC1 SERBP1 SERP1 SERPINA7 SERPINB6 SERPIND1 SERPINE2 SERPINF1 SERPINH1 SESN3 SET SETD5 SEZ6L2 SF3B1 SFRP1 SFRP2 SGO1 SGO2 SGSM3 SH2B1 SH3GL2 SH3GL3 SHANK1 SHANK2 SHC4 SHISA2 SHISA5 SHOC1 SHQ1 SIAE SIDT1 SIN3A SIN3B SIPA1L1 SIRAL1 SIX1 SKA1 SKA2 SKA3 SKI SKIL SLC13A4 SLC16A14 SLC17A7 SLC19A2 SLC1A3 SLC22A12 SLC22A15 SLC22A23 SLC22A6 SLC22A8 SLC22A9 SLC24A2 SLC24A3 SLC25A17 SLC25A32 SLC25A4 SLC25A46 SLC26A5 SLC29A2 SLC2A12 SLC2A13 SLC30A9 SLC35A3 SLC35E1 SLC36A4 SLC39A6 SLC41A2 SLC44A1 SLC44A5 SLC47A1 SLC4A10 SLC4A3 SLC6A1 SLC6A13 SLC6A2 SLC6A20 SLC6A4 SLC6A5 SLC6A6 SLC7A11 SLC7A2 SLC7A3 SLC8A1 SLCO6A1 SLIT1 SLIT3 SLITRK5 SMAD6 SMAP1 SMARCA4 SMARCAD1 SMARCD3 SMC2 SMC3 SMC4 SMG5 SMG7 SMIM8 SMNDC1 SMPD3 SMPDL3A SMYD2 SNAP25 SNCAIP SNCB SND1 SNTG1 SNX13 SNX16 SNX2 SNX4 SOCS4 SORBS1 SORCS1 SORCS2 SOS1 SOSTDC1 SOX4 SOX5 SOX9 SP2 SP3 SPACA1 SPAG17 SPAG5 SPAST SPATA20 SPATA7 SPC24 SPC25 SPCS3 SPDL1 SPEN SPG21 SPIN1 SPOCK1 SPOCK3 SPOP SPRTN SPRY1 SPRY2 SPTAN1 SPTBN1 SPTBN2 SPTLC3 SPZ1 SRCAP SRD5A3 SRM SRP72 SRPK1 SRPX SRPX2 SRRM2 SRXN1 SSBP2 SSPN SSR2 SSR3 ST13 ST18 ST3GAL5 ST3GAL6 ST6GALNAC3 ST6GALNAC5 ST7 ST8SIA1 ST8SIA3 STAG1 STAG2 STAM2 STARD3NL STAT6 STAU2 STC1 STEAP4 STIM2 STK17A STK17B STK3 STK32C STOX1 STRA6 STRN3 STT3B STUM STX1A STXBP1 STYX SUCLG2 SUCO SUGCT SULF2 SULT1E1 SUMF2 SUPT6H SV2B SYN1 SYNCRIP SYNE2 SYNGR1 SYNGR4 SYS1 SYT1 SYT14 SYT16 SYVN1 TACC3 TAF2 TAF4 TAF7 TAF9B TAFA1 TANK TAOK2 TARS1 TAS2R13 TAS2R14 TAS2R19 TAS2R20 TAS2R31 TAS2R39 TAS2R50 TATDN2 TAX1BP1 TBC1D15 TBC1D23 TBC1D31 TBL1XR1 TBR1 TCAIM TCIRG1 TCN2 TCOF1 TCP11L2 TCTN2 TDRD3 TDRD9 TEAD2 TEK TENM1 TENT5A TET3 TEX10 TEX13B TEX261 TEX9 TFAP2C TGFB3 TGFBI TGFBR2 TGFBR3 TGFBRAP1 TGIF2 TGM2 TGM3 TGOLN2 THADA THAP10 THAP2 THBD THSD4 THSD7A TICAM2 TIFA TIGAR TIMELESS TIMP1 TIMP2 TINAG TKT TKTL1 TLCD4 TLE1 TLE5 TLX1 TM2D2 TMCO1 TMED10 TMED2 TMEM100 TMEM106B TMEM168 TMEM178A TMEM182 TMEM184C TMEM200A TMEM256 TMEM26 TMEM263 TMEM268 TMEM59 TMEM68 TMEM94 TMEM95 TMEM9B TMF1 TMIGD1 TMOD1 TMPRSS6 TMTC1 TMTC4 TNIK TNRC6A TNRC6C TNS2 TNS3 TOMM22 TOP1 TOP2A TOR1B TOX TP53I3 TPCN1 TPP2 TPT1 TPX2 TRAF5 TRAPPC13 TRAPPC6B TRIB1 TRIM13 TRIM2 TRIM24 TRIM67 TRIM8 TRIO TRIT1 TRMT10C TRMT11 TRMT112 TRMT61B TRNT1 TRPC4 TRPM7 TRRAP TSC1 TSG101 TSGA13 TSNAX TSPAN13 TTC14 TTC21B TTC23L TTC28 TTC8 TTC9C TTK TTLL7 TTYH3 TUBB2A TUT7 TXNDC17 TXNL4B TYW3 UBA2 UBA3 UBA6 UBE2W UBE3A UBE4B UBLCP1 UBN1 UBR3 UBR4 UBR7 UBXN1 UCP2 UFD1 UGGT2 UGT2B15 UHRF1 ULK1 UNC13B UNC5C UQCRC2 USB1 USO1 USP1 USP16 USP3 UTP4 UVRAG VAMP2 VAMP4 VAPA VARS1 VBP1 VCPIP1 VEGFB VEPH1 VHL VIRMA VPS13A VPS37A VPS50 VRK1 VSNL1 VTA1 VWA3B VXN WASF3 WASHC3 WASHC5 WDCP WDR17 WDR26 WDR36 WDR41 WDR47 WDR7 WDR74 WDR75 WEE1 WFIKKN2 WNK1 WNK2 WNK3 WTAP WWC1 XIRP2 XPR1 XRCC5 XRN2 XYLT1 YAF2 YAP1 YIPF1 YIPF5 YLPM1 YPEL2 YTHDF3 YWHAB YWHAH ZBED8 ZBTB10 ZBTB11 ZBTB21 ZBTB33 ZBTB35 ZBTB4 ZBTB41 ZBTB47 ZC3H18 ZC3H6 ZC3H7B ZCCHC14 ZDHHC15 ZDHHC22 ZDHHC7 ZDHHC8 ZEB1 ZFAND1 ZFAND2A ZFAND6 ZFHX4 ZFP28 ZFP41 ZFPM2 ZFR ZGRF1 ZKSCAN3 ZMIZ1 ZMIZ2 ZMPSTE24 ZMYM2 ZMYM4 ZMYM6 ZNF10 ZNF138 ZNF140 ZNF142 ZNF143 ZNF148 ZNF175 ZNF223 ZNF277 ZNF280C ZNF318 ZNF32 ZNF335 ZNF33A ZNF385A ZNF385D ZNF41 ZNF410 ZNF416 ZNF420 ZNF423 ZNF442 ZNF461 ZNF480 ZNF510 ZNF529 ZNF561 ZNF567 ZNF569 ZNF581 ZNF583 ZNF585B ZNF595 ZNF606 ZNF610 ZNF614 ZNF615 ZNF616 ZNF624 ZNF627 ZNF641 ZNF644 ZNF649 ZNF670 ZNF675 ZNF680 ZNF7 ZNF70 ZNF761 ZNF768 ZNF804B ZNF841 ZNF92 ZNF93 ZNRF1 ZPBP2 ZPLD1 ZRANB2 ZWILCH ZWINT ZZEF1
Column: 12264_2021_770_MOESM6_ESM.xls-DAWN-Supplemental_Table_S5_Lists_of_cASDs_True_negative_genes_EWML_genes_and_DAWN_genes
Caption: Supplementary file 6 (XLS 655 KB)

Paper: PMC8783018 (part 8 of 9)
